Gene lists read by software from the paper's tables and supplementary files (Rummagene). Names were converted to human gene symbols, whatever the organism studied; row order is not kept.

Genes (10): ABCC8 ACD DNASE1L1 FAM91A1 HFE MAGIX MRPL30 NUP155 RNF207 SETD6
Column: or-29-05-2011.nxml--Signature_gene_symbols
Caption: to be correlated with MK8033 plus carboplatin-paclitaxel sensitivity [false discovery rate (FDR) of <0.2] (**Table III**)  Genes associated with ovarian cancer cell sensitivity to MK8033 plus carboplatin-paclitaxelLOC653441PHC1MATR3CLYBLMLLT4EFCBP2KIAA0528PPM1JTMEFF1SGK269LOC389634

Genes (11): FBXO4 GRK3 IL17RD ITIH4 NDOR1 PRKAA1 RIPK4 RNF220 TASP1 TENT5C UBQLN1
Column: or-29-05-2011.nxml--Unnamed_1

Genes (11): ACTN2 ADGRL3 CLTCL1 EDA FUNDC2 HDAC3 OSBPL6 PPIL4 RAB15 REST STAR
Column: or-29-05-2011.nxml--Unnamed_2

Genes (9): AFDN C2CD5 CLYBL MATR3 NECAB2 PEAK1 PHC1 PPM1J TMEFF1
Column: or-29-05-2011.nxml--Unnamed_3

Paper: PMC4536335
